Gene lists read by software from the paper's tables and supplementary files (Rummagene). Names were converted to human gene symbols, whatever the organism studied; row order is not kept.

Genes (7): ACTB, CCL3, DICER1, HMGA2, IGF2BP2, LIN28B, SLIT3
Column: 41598_2019_Article_44536.nxml--Name
Caption: chain reaction (qRT-PCR) with an Applied Biosystems ViiA™ 7 Real-Time PCR System as previously described**1**  List of SYBR green primers used in current studyACTBLIN28BHMGA2IGF2BP2SLIT3CCL3DICER1

Genes (2295): AARD, ABAT, ABCA1, ABCA3, ABCB4, ABCC2, ABCC3, ABCC6, ABI3, ABI3BP, ABITRAM, ABLIM3, ABTB3, ACKR4, ACOT11, ACOT4, ACP3, ACP5, ACSM3, ACSM5, ACSS1, ACSS3, ACTA2, ACTG2, ACTL10, ACTR10, ACTR3B, ACTRT3, ACY1, ADA2, ADAM12, ADAM19, ADAM21, ADAM9, ADAMTS1, ADAMTS10, ADAMTS13, ADAMTS14, ADAMTS18, ADAMTS2, ADAMTSL4, ADAT2, ADCY4, ADCY9, ADGRA2, ADGRB2, ADGRE2, ADGRF1, ADGRF4, ADGRF5, ADIRF, ADM, ADPRH, ADRA1B, ADRA2C, ADTRP, AFAP1, AFAP1L1, AFF2, AGAP2, AGMAT, AGT, AHI1, AHNAK, AHNAK2, AHRR, AHSA1, AIF1L, AIM2, AK4, AK5, AKNAD1, AKR1C1, AKR1C4, AKR1E2, ALCAM, ALDH1A3, ALDH4A1, ALDH5A1, ALOX12B, ALPK2, AMBP, AMOT, AMPD3, AMPH, AMTN, ANG, ANGPT1, ANK1, ANK3, ANKFN1, ANKRD10, ANKRD13A, ANKRD29, ANKRD30B, ANKRD30BL, ANKRD33B, ANKRD34A, ANKRD35, ANLN, ANP32A, ANP32D, ANXA8L1, ANXA9, AOX1, AP1G2, APBA1, APC2, APCDD1L, APLN, APLP2, APOBEC3B, APOBEC3G, APOBEC3H, APOC1, APOE, APOLD1, AQP11, ARAP3, AREG, ARHGAP15, ARHGAP18, ARHGAP26, ARHGAP28, ARHGAP45, ARHGAP6, ARHGDIB, ARHGEF16, ARHGEF17, ARHGEF19, ARHGEF3, ARHGEF35, ARHGEF5, ARHGEF7, ARID3B, ARID5B, ARL6IP1, ARMC2, ARMH4, ARNT2, ARRDC3, ARSD, ARSI, ARSJ, AS3MT, ASAP3, ASB13, ASB2, ASB9, ASPHD2, ASPM, ASS1, ASTN1, ATF3, ATF7IP2, ATL1, ATOH8, ATP10A, ATP11A, ATP1B2, ATP2B1, ATP2B4, ATP6V0A4, ATP6V1E2, ATP6V1G3, ATP8A2, ATP8B1, ATP9B, AUTS2, AVIL, AXDND1, AXIN2, AZGP1, B3GALNT1, B3GALT2, B4GALNT1, BAALC, BACE2, BAIAP2L1, BAMBI, BATF2, BAX, BBC3, BBOF1, BBS5, BCHE, BCL11A, BCL2A1, BCL6, BDH1, BDKRB2, BDNF, BEND5, BEND6, BEND7, BEST3, BET1L, BFSP1, BGLAP, BHMT2, BICC1, BMP2, BMP4, BMP6, BNC1, BOK, BOLA2B, BPHL, BRD7, BRINP1, BRINP3, BRIP1, BRME1, BST1, BTBD6, BTC, BTG2, C10orf95, C11orf52, C11orf87, C12orf60, C17orf100, C17orf107, C1GALT1, C1QTNF12, C1R, C1S, C1orf198, C1orf94, C2CD2L, C2orf72, C3, C3orf18, C3orf62, C4B, C4BPB, C5AR1, C6orf132, C9orf57, C9orf72, CA13, CABCOCO1, CABLES1, CABLES2, CABP1, CABYR, CACFD1, CACNA1A, CACNA1C, CACNA2D3, CACNA2D4, CALD1, CALHM2, CAMK1D, CAMK2N2, CAMK4, CAMKK1, CAPG, CAPN5, CAPN6, CARD10, CARD16, CASK, CASP1, CASP10, CASP2, CASP3, CATSPER1, CAVIN1, CAVIN2, CBR3, CBX7, CCBE1, CCDC102B, CCDC110, CCDC120, CCDC121, CCDC144A, CCDC149, CCDC157, CCDC169, CCDC170, CCDC181, CCDC190, CCDC191, CCDC25, CCDC30, CCDC34, CCDC68, CCDC71, CCDC80, CCDC85A, CCDC85C, CCDC88B, CCDC92, CCDC9B, CCK, CCL2, CCL20, CCL26, CCL28, CCL3, CCL3L3, CCN2, CCN5, CCNB3, CCNYL1, CCR1, CCR7, CCRL2, CD14, CD163L1, CD2, CD209, CD22, CD24, CD248, CD302, CD33, CD53, CD70, CD74, CD9, CDA, CDC14B, CDC14C, CDCA3, CDCP1, CDH1, CDH10, CDH11, CDH12, CDH13, CDH18, CDH20, CDH6, CDIP1, CDK20, CDK2AP1, CDK5R1, CDKN1B, CDKN2C, CDKN2D, CDKN3, CEMIP, CEND1, CENPA, CENPL, CEP15, CEP55, CEP68, CERS1, CES1, CFAP20DC, CFAP251, CFAP410, CFAP70, CFD, CFH, CFHR3, CFI, CGNL1, CGREF1, CH25H, CHADL, CHDH, CHFR, CHI3L1, CHI3L2, CHRDL1, CHRM2, CHRM3, CHRNA5, CHRNB1, CHST11, CHST15, CHST2, CHST4, CHST6, CIB2, CILK1, CIMAP1C, CITED2, CKB, CKM, CLCA2, CLCN2, CLDN11, CLDN14, CLDN23, CLDN4, CLEC19A, CLEC2D, CLEC3B, CLGN, CLHC1, CLIC4, CLMB, CLMN, CLN8, CLSTN3, CMKLR1, CMKLR2, CMTM7, CMTM8, CNEP1R1, CNIH3, CNKSR3, CNN1, CNN3, CNR1, CNTN3, CNTN6, CNTNAP3, CNTNAP3B, COL12A1, COL18A1, COL1A1, COL1A2, COL25A1, COL3A1, COL4A1, COL4A4, COL5A2, COL5A3, COL8A1, COL8A2, COL9A3, COLEC12, COPRS, COQ8A, COTL1, COX7A1, CPEB1, CPNE5, CPPED1, CPQ, CPT1A, CPXM2, CPZ, CRABP2, CRAT, CREM, CRHBP, CRISPLD2, CRY1, CRYAB, CRYBA1, CSF1R, CSF2, CSF2RA, CSGALNACT1, CSKMT, CSMD3, CSRP2, CSTA, CT47A11, CT55, CTAGE1, CTHRC1, CTNND2, CTSF, CTSH, CTSK, CTSO, CTSS, CTU1, CUBN, CUL4B, CXADR, CXCL1, CXCL12, CXCL16, CXCL2, CXCL3, CXCL6, CXCL8, CYB561, CYB5A, CYB5R2, CYB5R5, CYFIP2, CYP24A1, CYP27A1, CYP27C1, CYP2B6, CYP2J2, CYP2R1, CYP3A7, CYP4F12, CYP4F2, CYP4F3, CYP4F8, CYRIA, CYSLTR1, CYSRT1, CYTH3, CYTH4, CYTIP, CYTL1, DAAM2, DAB2, DACT1, DAPK2, DAW1, DBNDD2, DCAF13, DCDC2, DCLK1, DCN, DDAH1, DDIT4, DDIT4L, DDT, DDTL, DDX21, DDX60, DDX60L, DENND1A, DENND1B, DENND2A, DENND2C, DENND2D, DEPP1, DGAT2, DGKG, DGKI, DHH, DHRS12, DHRS2, DHRS3, DHRS9, DHX58, DIAPH3, DIP2C, DIRAS1, DKK1, DLG3, DLG4, DLGAP5, DLL3, DLX4, DLX5, DLX6, DMBT1, DMD, DMKN, DNAAF2, DNAAF3, DNAH14, DNAH5, DNAJA4, DNAJB4, DNAJC12, DNAJC15, DNAJC22, DNAJC27, DNALI1, DNASE1L1, DNASE1L3, DNHD1, DOCK4, DOK3, DOK5, DPF3, DPH2, DPM2, DPM3, DPP4, DPY19L2, DPYSL4, DRAM1, DRC10, DRC11, DRC12, DSEL, DSP, DST, DUSP1, DUSP23, DUSP4, DUSP5, DUSP6, DYDC2, DYNLT1, DYNLT2B, DYNLT5, E2F8, EBF3, EBI3, EBLN1, EBNA1BP2, ECE2, ECHDC2, ECHDC3, ECM1, ECM2, EDEM3, EDIL3, EDN1, EDNRA, EDNRB, EEF1A2, EEF1AKMT2, EFCAB6, EFEMP1, EFEMP2, EFHB, EFNB2, EFR3B, EFS, EGR1, EHD1, EHF, EID3, EIF4EBP1, EIF5A2, ELAPOR1, ELAPOR2, ELF5, ELFN2, ELOA, ELOF1, ELOVL4, ELOVL7, EMB, EMX2, ENAH, ENC1, ENDOD1, ENHO, ENKUR, ENTREP3, EPB41L1, EPB41L3, EPB41L4B, EPB41L5, EPDR1, EPG5, EPGN, EPHA3, EPHA5, EPHB2, EPHB3, EPOP, EPS8, EPSTI1, EREG, ERP27, ERRFI1, ESRRA, ETS2, ETV4, ETV7, EVA1C, EXOC6, EXOSC4, EXOSC5, EYA2, EYS, F11R, F3, F8, F8A1, FABP6, FABP7, FAM107A, FAM107B, FAM114A1, FAM117B, FAM131A, FAM131B, FAM151B, FAM167A, FAM167B, FAM169A, FAM171A1, FAM171B, FAM20A, FAM20C, FAM228B, FAM241A, FAM25A, FAM3C, FAM43A, FAM78A, FANK1, FAP, FARSA, FBLIM1, FBLL1, FBLN1, FBLN5, FBLN7, FBN1, FBRSL1, FBXL18, FBXO15, FBXO41, FBXO44, FCGRT, FCHO1, FCRLA, FDCSP, FDFT1, FDPS, FERMT2, FETUB, FEZ1, FGD4, FGF1, FGF12, FGF13, FGF5, FGF9, FGFBP1, FGFBP3, FGFR1, FGFR2, FGG, FHAD1, FHIP2A, FHL1, FHL2, FIBCD1, FIBIN, FIGNL1, FILIP1, FILIP1L, FKBP1B, FLRT3, FLVCR1, FMN2, FMNL1, FMO2, FMO3, FMO4, FMOD, FN1, FNDC1, FNDC10, FOSB, FOXD4, FOXF1, FOXO1, FOXQ1, FOXR2, FOXRED2, FOXS1, FPR1, FRAT1, FRG2, FRMD5, FRMPD4, FRZB, FST, FSTL1, FSTL3, FSTL5, FTCDNL1, FTSJ3, FUCA1, FUT4, FUT8, FXYD3, FYB1, FZD2, FZD4, FZD7, G0S2, GAA, GAB3, GAGE7, GALNT16, GALNT5, GAREM2, GARRE1, GAS1, GAS2L3, GASK1B, GATA2, GATA6, GATAD2B, GBA3, GBP1, GBP2, GBP3, GCH1, GCNT1, GDA, GDAP1, GDF1, GDF15, GDF5, GDF6, GEMIN6, GFPT2, GFRA1, GGACT, GGT1, GGT7, GGTLC1, GGTLC2, GIMAP2, GJA1, GJA5, GJC3, GK, GKAP1, GLI1, GLI4, GLT8D2, GMFG, GMPR, GMPR2, GNAO1, GNAZ, GNG11, GNG2, GNGT2, GNRH2, GOLGA8M, GOLM1, GP1BB, GPANK1, GPATCH4, GPR137B, GPR137C, GPR160, GPR162, GPR65, GPRC5B, GPSM3, GPX7, GPX8, GRAMD1C, GRAMD2B, GRB10, GREB1, GREM1, GREM2, GRIK2, GRIN2D, GRK3, GRK4, GSC, GSDMB, GSG1, GSPT2, GSTA4, GSTM3, GSTO2, GTF2IRD2, GTF2IRD2B, GUCY1A2, GULP1, GYG2, H2AC19, H2AC25, H2AC6, H2AC7, H2AC8, H2BC12, H2BC13, H2BC14, H2BC17, H2BC21, H2BC26, H2BC5, H2BC9, H2BW2, HACD4, HAO1, HAPLN1, HAS2, HAS3, HBE1, HBEGF, HBG1, HCFC2, HCLS1, HDAC6, HEATR1, HEBP2, HEG1, HELZ2, HENMT1, HEPH, HERC5, HERC6, HES1, HES7, HEY1, HGSNAT, HHIPL1, HIP1R, HIVEP3, HLA-B, HLA-C, HLA-DMB, HLA-DPA1, HLA-DPB1, HLA-DQA1, HLA-DQB1, HLA-DQB2, HLA-DRA, HLA-DRB1, HLA-DRB3, HLA-DRB4, HLA-DRB5, HLA-F, HLA-G, HMCN1, HMGA2, HMGB3, HMGCS1, HMGN3, HMOX1, HOGA1, HOPX, HOXB13, HOXC4, HOXC6, HOXD9, HPDL, HPSE, HS3ST3B1, HS3ST5, HS6ST1, HSBP1L1, HSD11B1, HSD17B2, HSD17B7, HSPA1A, HSPA2, HSPA4L, HSPB2, HSPB7, HSPB8, HSPG2, HTR1F, HTR4, HTRA1, HYI, ICAM2, ID2, ID4, IDH2, IDI1, IDO1, IDO2, IDS, IER3, IER5L, IFI6, IFIT1, IFIT2, IFIT3, IFITM1, IFITM10, IFT20, IGDCC4, IGF2BP1, IGF2BP2, IGF2BP3, IGFBP1, IGFBP2, IGFBP3, IGFBP5, IGFBP6, IGFL3, IGFN1, IGLL1, IHO1, IL11, IL11RA, IL13RA2, IL15RA, IL17B, IL17D, IL17RA, IL17RD, IL18R1, IL1A, IL1B, IL1R1, IL1R2, IL1RAPL1, IL1RN, IL20RB, IL21R, IL23R, IL33, IL36B, IL4I1, IL6, IL6ST, INPP5D, INSC, INSIG1, INSL4, IPO4, IPO7, IQCE, IQCF1, IQCJ-SCHIP1, IRAG1, IRAK2, IRF7, IRF9, IRGM, IRS2, IRX2, IRX3, IRX5, ISG15, ISG20, ISLR, ITGA11, ITGA7, ITGAV, ITGAX, ITGB8, ITGBL1, ITK, ITM2C, ITPR1, ITPRIPL1, IVL, JAG1, JAK3, JAKMIP2, JAM2, JAM3, JARID2, JCAD, JDP2, JKAMP, JPH2, JPH4, KANK1, KANK2, KATNAL2, KAZALD1, KBTBD11, KBTBD8, KCNC4, KCNE1, KCNE4, KCNE5, KCNG1, KCNJ14, KCNJ15, KCNJ2, KCNJ3, KCNJ8, KCNK12, KCNK2, KCNN2, KCNS3, KCTD1, KCTD16, KCTD4, KDELR2, KDELR3, KHDC1, KHDRBS3, KHK, KIAA0040, KIAA0319L, KIAA0513, KIAA1217, KIAA1614, KIF11, KIF20A, KIF23, KIF5C, KIRREL3, KIT, KITLG, KLF11, KLHDC8B, KLHL13, KLHL24, KLHL41, KLK1, KLRC1, KLRC3, KLRC4, KLRG1, KNL1, KPLCE, KPNA4, KPRP, KRABD1, KRABD3, KRT14, KRT17, KRT18, KRT19, KRT33B, KRT86, KRT9, KRTAP1-1, KRTAP1-5, KRTAP2-2, KRTAP20-2, KRTAP9-1, KSR2, KY, KYNU, L1CAM, LAMA2, LAMA3, LAMB3, LAMC2, LAMP2, LAMP5, LAPTM4B, LARGE1, LAT2, LAYN, LBH, LCA5, LCE1C, LCE2A, LCE3D, LCTL, LDHD, LETM2, LFNG, LGALS3, LGALS9C, LGALSL, LGR4, LGSN, LHB, LHFPL6, LHPP, LHX2, LHX9, LIAT1, LIF, LIFR, LIMCH1, LIMS2, LIN28B, LIN7A, LIPC, LIPE, LITAF, LMAN2L, LMBRD1, LMO2, LMO7, LMOD1, LOC728743, LONRF2, LOX, LOXL2, LOXL3, LPA, LPAR1, LPAR6, LPCAT2, LPXN, LRATD2, LRCH2, LRFN4, LRFN5, LRIG1, LRMDA, LRP4, LRP5, LRRC15, LRRC17, LRRC2, LRRC32, LRRC7, LRRD1, LRRFIP1, LRRIQ3, LRRN1, LRRN3, LSAMP, LSP1, LSS, LTB4R, LTBP2, LUZP2, LUZP4, LY6D, LY6K, LYAR, LYG2, LYN, LYNX1, LYPD1, LYPD6, LYPD6B, LYPLA2, LYSET, LZTS1, MACIR, MACROH2A2, MAFB, MAGEA1, MAGEA12, MAGEA2B, MAGEA4, MAGEA6, MAGEA8, MAGEA9, MAGED2, MAGI1, MAGI2, MAGI3, MAL2, MALL, MAMDC2, MAMLD1, MAN1C1, MANSC1, MAOA, MAP2, MAP2K6, MAP3K6, MAP3K8, MAP3K9, MAP6, MAP6D1, MAPKAPK3, MAPRE2, MARCKS, MARS2, MASP1, MAT1A, MATN2, MATN3, MBNL2, MC1R, MCOLN2, MCOLN3, MCTP1, MDGA1, MDK, MDM2, MED18, MEF2D, MEGF6, MEI1, MEIS1, MELTF, MEOX2, MEST, METTL27, MFAP2, MFAP5, MFSD1, MGAT5B, MGMT, MGP, MGST2, MICOS10-NBL1, MID1, MIEF1, MIF4GD, MITF, MKI67, MKX, MLC1, MLKL, MLLT3, MLPH, MME, MMP1, MMP11, MMP14, MMP19, MMP24, MMP3, MNS1, MOAP1, MOK, MORC4, MORN1, MOXD1, MPP2, MRAP2, MRAS, MREG, MRGPRF, MROH2A, MROH8, MRPL52, MRS2, MSI2, MSMO1, MSRB2, MST1R, MTCP1, MTSS1, MTTP, MUC13, MUC15, MUCL1, MVD, MX1, MX2, MXD3, MXI1, MYADM, MYB, MYBBP1A, MYBL2, MYBPH, MYC, MYH10, MYLK, MYO16, MYO1B, MYO1D, MYOZ3, MYPN, MYRF, MYZAP, MZF1, NAAA, NAALAD2, NAALADL2, NACAD, NAGA, NAGK, NANOS1, NANOS3, NAV2, NBEAL2, NCALD, NCBP2AS2, NCF2, NCKAP1L, NCR3LG1, NDNF, NECAB2, NECTIN4, NEDD4L, NEDD9, NEIL3, NEK11, NEK7, NEMP2, NET1, NETO1, NEURL1B, NEXN, NFASC, NFATC1, NFATC4, NFE2, NFE2L3, NFIA, NFIB, NFYA, NFYB, NHLRC1, NIBAN1, NINJ2, NINL, NIPSNAP3A, NKX3-2, NLGN1, NLGN4Y, NLN, NLRP3, NMNAT2, NMRAL1, NMT2, NOC2L, NOG, NOL6, NOP16, NOTCH3, NOTCH4, NPAS2, NPEPL1, NPFFR2, NPM3, NPR3, NPTX1, NQO1, NR2F1, NR6A1, NRG1, NRG2, NRIP1, NRIP3, NRP2, NRROS, NT5DC3, NTF3, NTNG1, NTNG2, NTSR1, NUCB2, NUDT17, NUPR2, NUSAP1, NXF3, NXN, NXPH4, NYNRIN, OAF, OAS1, OAS2, OAS3, OBSCN, OBSL1, OCA2, ODAD4, ODC1, OLFML1, OLFML2A, OLFML3, OPLAH, OR2A42, OR2M3, OR51B5, OR51E2, OR6F1, OSBPL10, OSBPL5, OSBPL7, OSCAR, OXCT2, OXNAD1, OXTR, P2RX4, P2RY2, P2RY6, P3H2, P4HA1, PABIR3, PADI3, PAGE2, PAGE2B, PAGE3, PALLD, PALM, PALMD, PAOX, PAPSS2, PAQR5, PARD6A, PARM1, PARP10, PARP12, PARP9, PATE2, PAX3, PAX6, PAX8, PBX2, PCDH10, PCDH18, PCDH9, PCDHA1, PCDHB11, PCDHB12, PCDHB14, PCDHB15, PCDHB5, PCDHB9, PCDHGB4, PCLO, PCNX2, PCOLCE2, PCSK5, PCSK9, PDCD11, PDCD1LG2, PDCD2, PDCD4, PDE11A, PDE1B, PDE1C, PDE2A, PDE4D, PDE4DIP, PDE5A, PDE6G, PDE6H, PDE7B, PDGFRA, PDLIM3, PDZRN3, PEAR1, PECAM1, PEG10, PER2, PER3, PEX16, PF4V1, PFDN6, PFKFB4, PGBD3, PGF, PGGHG, PHACTR1, PHETA2, PHF19, PHF3, PHLDB2, PHLPP2, PI4K2B, PIANP, PID1, PIERCE2, PIEZO2, PIF1, PIGK, PIK3R3, PIMREG, PIP, PIP5K1B, PITPNC1, PITPNM3, PITX1, PITX2, PKDCC, PKIB, PKN3, PLA2G3, PLA2G5, PLAAT4, PLAC1, PLAC8L1, PLAG1, PLAGL2, PLAU, PLCB2, PLCL1, PLD1, PLEK2, PLEKHA4, PLEKHA5, PLEKHA7, PLIN2, PLIN4, PLK2, PLPP3, PLPP4, PLPP7, PLPPR4, PLSCR1, PLSCR4, PLXDC1, PLXNA2, PLXNA3, PLXNA4, PLXNB1, PLXND1, PMEL, PNMA8A, PODXL, POGLUT3, POLE2, POLG2, POLR1B, POLR2H, POLR3E, POLR3G, POPDC1, POPDC2, PORCN, POU2F2, POU3F2, POU3F4, POU6F1, PPAN-P2RY11, PPARG, PPARGC1A, PPARGC1B, PPAT, PPFIA4, PPFIBP1, PPFIBP2, PPIC, PPIH, PPL, PPM1F, PPM1H, PPM1N, PPP1R3D, PPP1R3F, PPP1R3G, PPP2R2B, PPP4R4, PRAG1, PRC1, PRDM1, PRDM16, PRDM2, PRDM5, PRDM6, PRICKLE1, PRICKLE2, PRIM2, PRKAG1, PRKAR1B, PRKCH, PRKD1, PRKN, PRLR, PROCR, PROSER2, PRR3, PRRX2, PRSS1, PRSS2, PRSS3, PRSS53, PRTFDC1, PRUNE2, PRXL2A, PSD4, PSG1, PSG2, PSG3, PSG5, PSG8, PSG9, PSMB9, PSMD13, PSRC1, PTCH1, PTCHD4, PTDSS2, PTGER2, PTGER3, PTGIS, PTGR1, PTGS1, PTN, PTPN21, PTPN22, PTPN3, PTPRB, PTPRC, PTPRH, PTPRJ, PTPRK, PTPRN2, PTPRQ, PTPRR, PTPRS, PTPRU, PTRH2, PTX3, PUS3, PXDNL, PXMP2, PXMP4, PYCARD, PYCR1, PYDC1, QNG1, QPRT, RAB11FIP1, RAB15, RAB20, RAB26, RAB27B, RAB30, RAB36, RAB37, RAB38, RAB39B, RAB3IL1, RAB3IP, RAB42, RAB4A, RAB6B, RAB7A, RAB7B, RAB9B, RAC2, RADX, RAET1E, RAG1, RALGPS2, RAMP1, RANBP3L, RARB, RARRES1, RASGRP3, RASL11A, RASL11B, RASSF9, RBM38, RBP1, RBP4, RBPMS, RCAN1, RCAN2, RCL1, REC8, RECK, REEP6, RELN, REP15, REPS2, RERGL, RETREG1, RFESD, RFLNA, RFLNB, RFPL4AL1, RFT1, RFTN2, RFX8, RGL3, RGMA, RGN, RGS17, RHBDD1, RHOB, RIBC2, RIGI, RIMS1, RINL, RIPK3, RIPK4, RNASE1, RNASE4, RNASET2, RNF141, RNF144A, RNF150, RNF207, RNF212, RNF44, RNFT2, RNLS, ROBO2, ROBO4, ROR1, RORA, RPA1, RPF2, RPL10, RPL26L1, RPL27A, RPL28, RPL39L, RPS21, RPS26, RPS6KA5, RPS6KA6, RPTN, RRM2, RRP12, RRS1, RSL24D1, RTKN2, RTL5, RTL8B, RTL9, RTN2, RTN4RL1, RTP4, RUNX1, RUNX2, RUNX3, RXRA, RYR2, S100A3, S100A4, S1PR3, S1PR4, SAA1, SAA2, SACK1D, SALL2, SALL4, SAMD10, SAMD14, SAMD9L, SAMHD1, SAMSN1, SANBR, SAP30L, SAT1, SATL1, SAXO6, SBSN, SCARA3, SCD, SCFD2, SCG5, SCIN, SCLY, SCN2A, SCN3A, SCN9A, SCUBE2, SDC1, SDC4, SDR42E1, SECTM1, SELENOP, SELL, SERAC1, SERHL2, SERP2, SERPINA1, SERPINB2, SERPINB7, SERPIND1, SERPINF1, SERPING1, SERPINI1, SERTAD2, SFRP1, SFRP2, SFT2D2, SFTPB, SFTPC, SGCD, SGK1, SGO2, SH2D2A, SH2D5, SH2D6, SH3BGRL, SH3BP4, SH3RF3, SH3YL1, SHANK2, SHC3, SHCBP1, SHISA2, SHISAL1, SHROOM2, SIGIRR, SIGLEC15, SIGLEC9, SIM1, SINHCAF, SIPA1L2, SIRPA, SIRPG, SIRT3, SLAMF7, SLC14A1, SLC15A3, SLC16A2, SLC16A5, SLC16A6, SLC16A9, SLC18B1, SLC1A1, SLC1A3, SLC1A4, SLC20A1, SLC25A19, SLC25A27, SLC25A29, SLC25A4, SLC26A11, SLC27A3, SLC27A5, SLC29A3, SLC2A10, SLC2A5, SLC2A6, SLC35B3, SLC35F3, SLC35F4, SLC36A4, SLC37A1, SLC37A2, SLC38A1, SLC39A14, SLC39A8, SLC40A1, SLC43A3, SLC44A2, SLC44A3, SLC45A3, SLC46A1, SLC47A1, SLC4A1, SLC4A11, SLC4A3, SLC4A4, SLC5A6, SLC66A3, SLC67A1, SLC68A1, SLC7A14, SLC7A7, SLC7A8, SLC8A1, SLC9A5, SLC9B2, SLC9D1, SLCO1B3, SLCO3A1, SLCO4A1, SLF2, SLIRP, SLIT2, SLIT3, SMAD6, SMAD9, SMARCD3, SMCO4, SMG1, SMIM43, SMO, SMOC1, SNAI1, SNCA, SNED1, SNN, SNTG1, SNX18, SOD2, SORBS2, SORCS1, SORCS3, SORT1, SOWAHC, SOX4, SOX6, SP140, SP140L, SPATA17, SPATA6, SPATS1, SPATS2, SPECC1, SPEG, SPIN4, SPINK1, SPINK4, SPINT2, SPNS2, SPOCD1, SPOCK1, SPOCK3, SPP1, SPRR2A, SPRR2D, SPRR2E, SPRR2F, SPRY1, SPTLC3, SQLE, SRGN, SRPX2, SRR, SSPN, SSTR1, SSX1, SSX4B, ST3GAL5, ST3GAL6, ST6GALNAC4, ST6GALNAC5, ST8SIA4, ST8SIA5, ST8SIA6, STAC, STAP2, STARD4, STAT1, STAT2, STAT5A, STC1, STEAP3, STK17B, STK26, STK31, STK32C, STK33, STMN1, STRA6, STRIP2, STXBP5L, SULF1, SULF2, SULT1A4, SURF2, SUSD1, SUSD2, SUSD5, SV2B, SVEP1, SVOP, SYNC, SYNE1, SYNE2, SYNGR1, SYNGR2, SYNM, SYPL2, SYTL2, SYTL3, TAF4B, TAF5L, TAFA5, TAGLN, TBC1D19, TBXA2R, TCEA3, TCEANC2, TCERG1L, TCF12, TCF19, TCF7, TCF7L1, TCOF1, TCP11, TDRKH, TENT5A, TENT5B, TES, TESK1, TESPA1, TEX10, TEX29, TFAM, TFAP2A, TFAP2C, TFEC, TFF2, TFPI2, TGFB2, TGM2, THBS2, THRA, THSD7A, THSD7B, THTPA, THY1, TIAM2, TIE1, TIGD7, TIMM10B, TIMM8A, TIMP3, TK1, TLCD1, TLE1, TLE4, TLL1, TLR1, TLR4, TLX2, TM4SF4, TM7SF2, TMC7, TMCO4, TMEM100, TMEM130, TMEM132A, TMEM132B, TMEM140, TMEM145, TMEM154, TMEM156, TMEM158, TMEM170B, TMEM178B, TMEM182, TMEM185B, TMEM186, TMEM204, TMEM223, TMEM233, TMEM237, TMEM240, TMEM25, TMEM255B, TMEM270, TMEM35A, TMEM37, TMEM41A, TMEM47, TMEM53, TMEM54, TMEM8B, TMEM98, TMPRSS15, TMSB15B, TMT1A, TMTC1, TNFAIP2, TNFRSF10D, TNFRSF11A, TNFRSF11B, TNFSF10, TNFSF12, TNFSF9, TNNT1, TNS3, TNS4, TOP2A, TOR4A, TOX, TPCN1, TPD52L1, TPK1, TPM1, TPTE, TRABD2A, TRABD2B, TRAF1, TRAF3IP2, TRAF3IP3, TRAM1, TRANK1, TREM1, TRIB1, TRIB3, TRIM14, TRIM16, TRIM47, TRIM54, TRIM59, TRIM7, TRIML2, TRIOBP, TRMT13, TRMT6, TRMT9B, TRO, TROAP, TRPC4, TRPM2, TSC22D2, TSGA10, TSPAN1, TSPAN12, TSPAN19, TSPAN32, TSPY3, TTC28, TTC29, TTC9B, TTLL7, TUB, TUBA4A, TUBAL3, TUBB2A, TUFM, TUSC1, TUSC2, TUT1, TXNIP, TXNRD2, UBD, UBE2E1, UBE3D, UBQLN1, UCHL1, UCN, UGDH, UGT1A6, UGT1A8, UGT2B15, UHRF1, ULBP1, ULK2, UNC80, UQCC4, UQCRH, URB1, USP18, USP9Y, UTP14A, UTRN, VAMP5, VAV3, VCAN, VGF, VGLL2, VGLL3, VIT, VMA21, VMO1, VNN1, VSIG10L, VSIG8, VSIR, VSTM1, VWDE, WDR3, WDR44, WDR45, WDR74, WNT11, WNT2B, WNT5B, WNT6, WRAP73, WTIP, WWC1, XAF1, XAGE1A, XG, XYLT1, YBEY, YDJC, YPEL2, ZBED2, ZBED3, ZBTB20, ZBTB38, ZC3H12A, ZC3H12B, ZC4H2, ZDHHC11, ZDHHC11B, ZFAND4, ZFP3, ZFP36, ZFPM2, ZG16B, ZIC4, ZMAT1, ZNF107, ZNF114, ZNF124, ZNF135, ZNF14, ZNF226, ZNF256, ZNF268, ZNF30, ZNF302, ZNF316, ZNF382, ZNF385A, ZNF391, ZNF395, ZNF404, ZNF428, ZNF43, ZNF439, ZNF442, ZNF449, ZNF45, ZNF469, ZNF470, ZNF471, ZNF485, ZNF486, ZNF488, ZNF492, ZNF493, ZNF502, ZNF518A, ZNF550, ZNF551, ZNF558, ZNF575, ZNF589, ZNF595, ZNF598, ZNF606, ZNF620, ZNF626, ZNF667, ZNF677, ZNF681, ZNF682, ZNF695, ZNF696, ZNF697, ZNF701, ZNF703, ZNF718, ZNF730, ZNF75A, ZNF773, ZNF774, ZNF789, ZNF862, ZNF880, ZNF93, ZNF99, ZNHIT2, ZSWIM5
Column: 41598_2019_44536_MOESM2_ESM.xlsx-Up_and_Down_Genes_Tu_vs_Non_Tu-Unnamed_16
Caption: hBMSC-Tum cells exhibited higher proliferation rates in vitro compared to parental control cells (Fig. **1**)  Supplementary Table 1

Paper: PMC6542832
